Paper: PMC3413105
Source: Rummagene, which extracts columns of genes from supplementary tables. Genes are given as human symbols even where the study used another organism, and not in the table's order.

Column: supp_gks290_Iengar_Supplementary_Tables_2_and_5_nar_r3_updated.xls-supp_table5-Unnamed_0
Caption: Supplementary Data
Genes (216): MLLT1, APC, MPL, PMS2, KAT6B, NTRK1, LIFR, IDH1, EP300, SFPQ, RET, IKZF1, MDM2, JAK3, FUS, ERBB2, PRKAR1A, TRIM24, FBXW7, NOTCH1, PAX7, PTCH1, TRIP11, MDM4, FANCG, RPN1, ARNT, USP6, CYLD, BCL2, ITK, TOP1, FOXO4, SOCS1, RUNX1, CBLB, KMT2A, CIC, HRAS, FH, PIM1, DDX5, FOXP1, FANCA, BRCA1, SRC, PALB2, AMER1, DEK, NBN, BIRC3, CSF1R, DDIT3, PRDM16, FANCD2, SMO, NUP98, DDX10, MLH1, RECQL4, NCOA4, HNF1A, NRAS, KIT, KTN1, BUB1B, JAK2, FANCF, BMPR1A, IL6ST, TSC2, EGFR, MYCN, PPARG, FIP1L1, GNAS, MET, PTPN11, BCL11B, DICER1, RARA, NPM1, WRN, FLI1, SMARCB1, TPR, PHOX2B, GATA1, NOTCH2, PDGFRA, GATA2, ASXL1, CBL, BRD3, CHEK2, CARD11, FOXL2, ETV1, RAD51B, NCOA2, PAX5, CBFA2T3, POU2AF1, HOOK3, KLK2, FLT4, MLLT6, MUC1, NIN, BRAF, BCR, EIF4A2, THRAP3, PML, WT1, MEN1, MAP2K4, NUMA1, FGFR1, TRIM33, COL1A1, ETV5, MSH2, SUFU, H4C9, PAFAH1B2, NSD2, CDH1, NTRK3, ERCC3, LCK, BRCA2, TFG, FOXO3, RB1, BCL11A, TSC1, FGFR2, ZNF384, GMPS, TAF15, CHN1, TEC, CCND2, MSH6, LHFPL6, CDKN2A, NSD1, FAS, FANCC, NCOA1, PICALM, CLTCL1, ALK, TSHR, CDX2, CHIC2, EXT1, TPM4, ZNF521, SYK, AKT1, KRAS, PDGFRB, AKAP9, MLLT10, DDB2, NUP214, POU5F1, CREBBP, GPC3, CDK4, CTNNA1, MECOM, FGFR3, SMARCA4, CBFB, EPS15, PTEN, FOXO1, ROS1, GOLGA5, VHL, PER1, MRTFA, CDK6, PMS1, PRF1, MN1, CDH11, PIK3R1, ABL1, PIK3CA, MYH11, IDH2, PLAG1, SMAD4, CEBPA, TCF3, ATM, ABL2, GNAQ, MAML2, RAF1, CTNNB1, NF1, FLT3, SRGAP3, STK11, AFDN, ACVR1B, NF2, TCF12, CDC73, TP53, MYH9

Column: gks290.nxml--Gene_names
Caption: mutation had a value more than nine in at least one tissue were short-listed (**Table 3**)  Distribution of substitution, deletion and insertion mutations in 29 TS and 24 PO. The second column gives the basis of the classification of each gene; ts and po refer to the classification of the gene by Swiss-prot (40), F refers to the classification given in Table 4 in ref. (24), V refers to that given in Table 1 in ref. (6) and N refers to that obtained via internet searches. The total numbers of mutations [6517, 2900] and missense mutations [2156, 2138], observed in the sets of TS and PO, are givenTS:GATA1ATMBRCA2MLH1MSH2MSH6TP53SMARCA4SMARCB1NOTCH1RUNX1CDH1HNF1ANF1NF2VHLFBXW7SMAD4SOCS1APCCDC73CDKN2ACEBPAMEN1PTCH1PTENRB1STK11WT1PO:PTPN11JAK2NPM1BRAFMPLABL1ALKCSF1RCTNNB1EGFRERBB2FGFR3FLT3GNASHRASKITKRASMETNRASPDGFRAPIK3CARETSMOTSHR
Genes (53): WT1, MPL, BRAF, STK11, NOTCH1, KIT, TSHR, RUNX1, FBXW7, RET, CTNNB1, KRAS, NF1, FLT3, APC, HRAS, PTCH1, SMARCB1, PTPN11, GNAS, NPM1, HNF1A, SMAD4, ABL1, GATA1, EGFR, CEBPA, CDH1, ALK, ATM, PIK3CA, SMO, SOCS1, JAK2, FGFR3, TP53, SMARCA4, CDC73, CSF1R, MSH2, NF2, PTEN, ERBB2, MET, NRAS, MSH6, BRCA2, MEN1, MLH1, RB1, CDKN2A, PDGFRA, VHL
